Source: Rummagene, which extracts columns of genes from supplementary tables. Genes are given as human symbols even where the study used another organism, and not in the table's order.

Genes (14): MYC, FLG, TET2, NFE2, GATA2, IDH2, KMT2C, CEBPA, NF1, NRAS, KRAS, IDH1, WT1, PTPN11
Column: HEM3-9-e70060.nxml-Table_2-Unnamed_0

Genes (31): ANKRD26, CDKN2A, CDKN1B, BCR, CDKN2B, CDHR1, BRCC3, ALK, BCL10, BRINP3, ARID2, ACSS3, ASXL2, AS3MT, BCORL1, C6, BRAF, CDK4, CBL, CCND1, ASXL1, ARID1A, CCND2, CALR, ACIN1, BCOR, ABL1, BAP1, ARHGEF10, BCL2, ATRX
Column: HEM3-9-e70060-s001.docx-2-ABCA12

Genes (32): DND1, CSMD1, DICER1, CUX1, DCC, DDX4, DNMT3B, DNAH9, CEBPA, CTC1, DNM2, CHEK2, CTCF, CLTCL1, CSF1R, DDX23, CSF2RB, DHX33, DKC1, DIS3, COPRS, CSF3R, CSMD2, DNMT3A, DHX15, DDX41, CTNNB1, CSNK1A1, DNAJB8, CREBBP, DDX54, CNNM2
Column: HEM3-9-e70060-s001.docx-2-CDKN2C

Genes (32): ABRAXAS1, EGFR, GATA1, GNAS, ETV6, GNB1, GIGYF2, ETNK1, EZH2, FAT4, FLT3, ADGRV1, EVI2B, GATA2, EEFSEC, FRMD3, FLG, EWSR1, FOXP1, GKAP1, EPHA6, FGFR2, FBXW7, EZH1, EED, EVI2A, GALNTL5, G6PC3, ELANE, GFI1, GALNT11, EP300
Column: HEM3-9-e70060-s001.docx-2-DYNC1H1

Genes (31): JAK3, KMT2A, JARID2, IDH2, HCN1, LUC7L2, KDM5C, IRF8, H3-3B, HAX1, HIPK2, IDNK, IRF4, KIF27, KMT2D, KDR, JAK2, LAMC3, IDH1, JAK1, IKZF2, KIT, KDM6A, KMT2C, KRAS, IRF1, INPP5D, HNRNPK, LAMA1, KAT6A, HRAS
Column: HEM3-9-e70060-s001.docx-2-H3F3A

Genes (31): MYH9, NPM1, NDE1, MYLK2, NRXN3, NIPBL, NT5C2, MGA, NTRK3, NCOA7, MYC, MN1, NOTCH2, NEK2, NF1, NRXN1, NTRK1, NFE2L1, NF2, MAP3K11, MPL, NOTCH1, MYO1F, MAP3K9, NFE2, MAP3K4, NSD1, MYD88, NRAS, MBD4, MST1
Column: HEM3-9-e70060-s001.docx-2-MAP3K10

Genes (32): RAC1, OMG, NXF1, PPM1D, PRKAG2, PLEKHH1, PDPK1, PXDN, PRPF8, PHIP, PKN2, PRPF40A, RAD51, PHKG1, PAX5, PDGFRA, PTEN, PRPF40B, PTPN11, RAD21, RASA2, PTPRF, PTPRT, PDGFB, PIK3CA, RAD50, RAB11FIP4, PLEKHS1, PRKG2, NUP98, PDGFRB, PHF6
Column: HEM3-9-e70060-s001.docx-2-NUMA1

Genes (32): SETDB1, SF3B1, SPI1, SF1, RPS6KA3, SF3A1, RMI1, RBMX, ROBO1, SAMHD1, SRCAP, RPS6KA2, RUNX1, SMC1A, RASGRF1, RHOA, SETBP1, RBBP6, SMG1, SMC3, RRAS, SPRED2, SMARCB1, ROBO2, SH2B3, RBBP5, RB1, RPS6KA6, SETD2, RYR2, RET, RASEF
Column: HEM3-9-e70060-s001.docx-2-RASA3

Genes (30): TTC39A, ZBTB7A, U2AF2, ZNF318, U2AF1, STAT5A, SUZ12, ZMYM3, TET2, ZRSR2, ZNF687, UBQLN1, WAC, TNK1, UBXN11, TNK2, STAT3, TCIRG1, STAG2, TET1, STAG1, WRAP53, WT1, YLPM1, ZBTB33, NSD2, TP53, SRSF2, TINF2, TERT
Column: HEM3-9-e70060-s001.docx-2-SRP72

Genes (28): U2AF1, NF1, WT1, SMC3, NFE2, ASXL1, BCOR, STAG2, PTPN11, ZRSR2, TET2, IDH2, FLG, CEBPA, NRAS, SRSF2, KMT2C, SMC1A, GATA2, DNMT3A, KRAS, RAD21, MYC, KMT2D, EZH2, IDH1, SF3B1, RUNX1
Column: HEM3-9-e70060-s001.docx-3-Co-mutated_gene

Genes (19): NFE2, SMC3, SMC1A, MYC, CEBPA, SRSF2, RAD21, STAG2, KRAS, NF1, WT1, FLG, IDH2, IDH1, TET2, NRAS, GATA2, KMT2C, PTPN11
Column: HEM3-9-e70060-s001.docx-5-Unnamed_0

Genes (12): NRAS, IDH2, IDH1, PTPN11, DNMT3A, GATA2, KRAS, NF1, WT1, MYC, TET2, CEBPA
Column: HEM3-9-e70060-s001.docx-8-

Paper: PMC11733593
